Paper: PMC10308756
Gene lists read by software from the paper's tables and supplementary files (Rummagene). Names were converted to human gene symbols, whatever the organism studied; row order is not kept.

Column: 13045_2023_1472_MOESM2_ESM.docx-2-Gene
Caption: progressed (stable group). The clinical characteristics of the cohorts are shown in Additional file **2**  Additional file 2. Supplementary Tables
Genes (32): BAG1 BIRC3 BNIP3 BZW2 CEACAM3 CELSR1 CNIH1 COL9A2 CRB1 CSF2RB CTPS1 DPH6 DVL2 ECHDC2 FAM133A FAM222B FMO1 IFT80 LIMA1 MAPRE2 MTRR NLRP7 PNPT1 PSMG4 PTPN1 RCCD1 SGSM2 SLC12A9 TMEM125 TRIO TUT4 WNT10A
